Source: Rummagene, which extracts columns of genes from supplementary tables. Genes are given as human symbols even where the study used another organism, and not in the table's order.

Genes (196): ABCC1, ABCF1, ACADM, ADAM21, ADCY2, ADO, AFP, AJAP1, AK4, ALDH9A1, ALG3, ANXA7, APBB3, ARHGEF9, ATOX1, ATP10D, ATRX, BAG2, BBC3, BCL2A1, BMP2, BRD3, BRD4, BRMS1, CACNB4, CAMKK2, CAPN7, CASP4, CCDC85B, CD28, CD40, CD5, CDC25B, CDC42EP2, CEP43, CGRRF1, CHST2, CHUK, CLIC5, CLPTM1, CNKSR2, CNTN1, COL21A1, COL4A5, COX10, CPNE1, CPVL, CST7, CTR9, DBN1, DNAH3, DOC2A, EBP, ELMO1, EPHX2, EPS8, EXOC3, EYA2, F8, FAM161A, FANCI, FARSA, GAK, GALNT1, GALR2, GHR, GIGYF2, GNG12, GOSR2, GPR18, GPR50, GPR6, GRB2, GRK3, GTF2A1, GYG1, H2AC17, H3C11, H4C9, HAL, HAUS3, HERC3, HSPA6, IFIT5, IFNGR1, IFT70A, IL10RA, INTS3, IPO5, KAT5, KAT6B, KATNA1, KBTBD2, KDM3B, KIAA0753, KITLG, KLF6, KLHL18, LARP4B, LRRC32, LRRN3, LYST, MAGEA4, MAL, MAPK1, MAPRE3, MARCKS, METTL3, MGRN1, MMP10, MOXD1, MPRIP, MSL3, MSR1, MT1B, MTF2, MX2, NAT9, NFATC2IP, NFIL3, NPEPPS, NRF1, NUDC, NUP50, NUTF2, OARD1, ODF1, P2RX4, PDE8A, PER2, PEX14, PEX3, PGD, PIK3CD, PLA2G15, PLAGL2, PLXNC1, POLE, PPARA, PPIA, PPP3CA, PROM1, PSMD13, PSMD7, PSMF1, PTPN12, PTPN7, PTPRM, RAB32, RAB4A, RBM14, RCE1, RNF13, RWDD2A, S1PR2, SEC24A, SELENOW, SERPINB3, SHB, SLC18A2, SLC35D1, SMNDC1, SNAP25, SNCA, SNN, SPA17, SPEN, SRGN, ST8SIA1, SUPT4H1, TADA2A, TAF11, TBC1D1, TBL1X, TCFL5, TM7SF2, TMEM97, TMF1, TOM1, TRAF4, TRRAP, TTC22, TUFM, TULP2, TWIST1, TXNDC9, UFD1, UGCG, UHRF2, UPF1, USP13, VPS13A, ZNF202, ZNF423, ZNF428, ZNF92
Column: Table_2.xlsx-Signature_Genes-Stem_cell_memory_signature
Caption: exhaustion gene signatures used in this work were obtained from previous publications (28–31) ( **Table S2**)  List of the gene signatures  Click here for additional data file

Genes (53): CCL3, CCL4, CCL5, CCR5, CD247, CD3D, CD3E, CD3G, CD69, CD74, CIITA, CRTAM, CSF2, CXCR3, FABP5, GPR171, GZMA, GZMB, HLA-DMB, HLA-DOA, HLA-DPB1, HLA-DQA2, HLA-DRA, HLA-DRB1, HLA-DRB5, ICOS, IFNG, IL12RB1, IL18R1, IL3, ITK, LAG3, LCK, LTA, NKG7, NLRC3, PIM3, PTPN7, PTPRCAP, SIRPG, SLA2, SLAMF1, SLAMF7, SP140, STAT4, TARP, TIGIT, TNFRSF4, TNFRSF9, TRAT1, XCL1, XCL2, ZAP70
Column: Table_2.xlsx-Signature_Genes-Activation_signature
Caption: exhaustion gene signatures used in this work were obtained from previous publications (28–31) ( **Table S2**)  List of the gene signatures  Click here for additional data file

Genes (104): ADGRG1, AKAP5, ART3, ATF1, ATP10D, BUB1, CAPZB, CASP3, CASP4, CCL3, CCL4, CCRL2, CD160, CD244, CD38, CD7, CD9, CHL1, CIT, COCH, CPA3, CPSF2, CPT2, CRYGB, CTHRC1, CTLA4, CXCL10, DOCK7, EGR1, ELAPOR1, ENTPD1, EOMES, ETF1, FASLG, FAXC, FN1, GDF3, GPD2, GPR65, GRB10, ID1, IER5, IRF8, ISG15, ISG20, ITGA9, ITGAV, ITPRIPL2, JAK3, KIF21A, KLK6, KLRC1, KLRC2, LAG3, LAT2, LGMN, LMAN2, MKI67, MYH4, NDFIP1, NPTXR, NR1I4, NR4A2, NUDT16, PAWR, PBX3, PDCD1, PLD1, PLEKHH2, PLIN2, PLSCR1, PON2, PRSS23, PTGER2, PTGER4, PTGIS, PTPN13, RBM47, RCN1, RGS16, RNF11, S100A13, SASH1, SEPTIN4, SH2D2A, SHKBP1, SMPDL3A, SNRPB2, SPINK2, SPOCK2, SPP1, TANK, TCEA2, TCEAL9, TNFRSF1A, TNFRSF9, TNFSF11, TOR3A, TRIM25, TRIM47, VAMP7, WNK1, ZFP91, ZNF704
Column: Table_2.xlsx-Signature_Genes-Exhaustion
Caption: exhaustion gene signatures used in this work were obtained from previous publications (28–31) ( **Table S2**)  List of the gene signatures  Click here for additional data file

Genes (1008): AAK1, ABCA7, ABCC1, ABCD3, ABCG1, ABHD11, ABI3, ABITRAM, ABLIM1, ACE, ACSL1, ACSL6, ACTB, ADA2, ADAT1, ADCY1, ADGRE1, ADGRE5, ADGRG1, ADGRL1, ADTRP, AFTPH, AGFG1, AGO2, AGPAT4, AGTRAP, AHNAK, AHR, AHRR, AKAP13, AKIRIN2, AKR7A2, AKT1, AKT3, ALAD, ALDH6A1, AMMECR1, ANKH, ANKLE2, ANKRD10, ANKRD11, ANKRD13C, ANKRD28, ANKRD33B, ANKRD9, ANO9, ANTXR2, ANXA1, ANXA2, ANXA6, APBB1, APEH, APOBR, APOLD1, AR, ARHGAP10, ARHGAP25, ARHGAP31, ARHGAP4, ARHGEF11, ARHGEF2, ARHGEF39, ARHGEF7, ARHGEF9, ARIH1, ARL2, ARL8B, ARPC1B, ARRB1, ARSG, ASF1B, ASH2L, ASRGL1, ATAD2, ATE1, ATF4, ATF5, ATG16L2, ATM, ATP23, ATP2B4, ATP5IF1, ATP6V0E2, ATP6V1B2, ATXN1, ATXN1L, AUTS2, AZIN2, B3GNT9, B4GALT5, B9D2, BASP1, BATF, BCL2L11, BCOR, BDH1, BDP1, BICDL1, BIN2, BIVM, BLTP3B, BMAL2, BMF, BMPR2, BRAF, BRD1, BSPRY, BST2, BYSL, C11orf21, C17orf75, C19orf38, C1RL, C21orf58, C2orf76, C3orf18, C9orf40, CABLES1, CACUL1, CAMK1D, CAMLG, CAPZB, CARD19, CARMIL2, CASP6, CASP8, CAST, CASTOR1, CCDC14, CCDC28A, CCDC34, CCDC74A, CCDC85C, CCDC88C, CCND3, CCNE1, CCNQ, CCSER2, CD109, CD33, CD38, CD44, CD58, CD59, CD79B, CD80, CD82, CD83, CD99, CDCA3, CDK2AP2, CDKN2D, CENPP, CEP131, CEP250, CEP350, CEP41, CEP72, CEP83, CES4A, CFLAR, CHAF1A, CHCHD10, CHD1, CHD2, CHEK2, CHI3L2, CHIC2, CHRNA6, CHST7, CHSY1, CIDEB, CISD3, CIT, CLCN3, CLDND1, CLIC5, CMC1, CMTM8, CNDP2, CNIH2, CNN2, CNNM2, COA8, COG3, CORO1A, CORO1B, COTL1, COX15, COX19, CPM, CPNE7, CREBBP, CRIP2, CROT, CRY1, CRYBG1, CSK, CSTF2T, CTHRC1, CTLA4, CTNNBIP1, CUL3, CUL4A, CX3CR1, CXCL8, CYBC1, CYSTM1, CYTH1, DAPK1, DCPS, DCXR, DDI2, DENND1C, DENND2D, DENND4A, DESI2, DHX58, DISC1, DIXDC1, DLG3, DMRT2, DNAH1, DNAJB6, DNAJC7, DNMT1, DOCK2, DOCK8, DR1, DRAP1, DTX3, DUSP10, DUSP14, DUSP18, DUSP4, DUSP7, DYNC1LI2, DYNLT3, DZIP3, EAPP, ECHDC2, ECPAS, EEIG2, EFHD2, EGR2, EHD1, EIF1, EIF1B, EIF2A, EIF5, EIF6, ELK3, EMD, EML4, EMP1, EMP3, ENG, ENGASE, ENOSF1, EOMES, EPC1, ERCC6L2, ETF1, ETS2, ETV6, EVL, EXOSC10, EZR, FAHD2B, FAM107B, FAM111B, FAM167A, FAM209A, FAM241A, FAM3C, FAM78A, FANCL, FAR2, FAS, FBXL16, FBXL20, FBXO6, FDXR, FEM1B, FHOD1, FICD, FIG4, FLT3LG, FLVCR2, FMNL3, FNBP1, FNDC3B, FOCAD, FOXP1, FOXP3, FOXRED1, FRMD4B, FSD1, FUOM, FYN, FYRD1, GABARAPL1, GADD45B, GADD45G, GALE, GALK1, GALNT2, GALT, GAMT, GBP2, GCA, GDE1, GIMAP1, GIMAP2, GIMAP4, GIMAP7, GIMAP8, GINS1, GINS2, GLA, GLB1L3, GLIPR2, GLUD1, GMDS, GMPPB, GNA12, GNA13, GNAI3, GNB1, GNG2, GNPAT, GNPTAB, GPAA1, GPAT3, GPATCH3, GPR137, GPR155, GPR157, GPR68, GRAMD1B, GRK6, GSDMB, GSPT1, GSTK1, GSTM4, GTF2I, GTF3C4, GUK1, H1-0, H2AC11, H2AJ, HAPLN3, HAUS5, HBA1, HBA2, HBB, HBS1L, HCLS1, HDDC3, HEMK1, HEMK2, HES6, HEXD, HIPK2, HIVEP1, HIVEP2, HLF, HMOX1, HOXB4, HPCAL4, HPDL, HPGD, HSPA8, HUS1, HYI, ICOS, IDH2, IDS, IFFO2, IFI27, IFI27L2, IFI35, IFI44, IFITM1, IFITM2, IFNAR1, IFT20, IFT22, IFT52, IGFBP4, IGFLR1, IK, IL16, IL1RN, IL23A, IL32, IL9R, IMPA2, ING3, INHBA, INPP4B, INSIG1, INTS12, INTS6L, IQGAP1, IRF2BP2, ISCA1, ISCU, ISOC2, ITGA2, ITGA6, ITGAE, ITGAV, JAZF1, JMY, JOSD1, KCMF1, KCNA3, KCNN4, KCNQ1, KCTD20, KDM3A, KDM6B, KDM7A, KDSR, KIAA1671, KIF15, KIF16B, KIF3B, KIF9, KIFC1, KLF10, KLF2, KLF5, KLF6, KLF7, KLHDC7B, KLHL18, KLHL21, KLHL24, KPNA1, KPNA4, LAIR1, LARP7, LCOR, LDHB, LDLRAD4, LGALS3BP, LGALS9, LIF, LIPC, LMNA, LPXN, LRIG1, LRRC45, LRRC8C, LRRC8D, LRRCC1, LRRFIP1, LRRFIP2, LSG1, LTB4R, LY6E, LZTS1, MACIR, MACROH2A2, MAD2L2, MAF, MAMDC4, MAP1LC3B, MAP1LC3B2, MAP2K3, MAP3K12, MAP3K13, MAP3K2, MAP4, MAP4K5, MAPK1IP1L, MAPK6, MAPK8, MAPKAPK3, MAT2A, MATCAP1, MATK, MATN4, MBNL2, MCM2, MCM3, MED10, MED11, MED13, MED13L, METRNL, MEX3C, MGAT4B, MGMT, MLF1, MOK, MORC2, MORN2, MOV10, MPND, MPZL3, MREG, MRPL47, MRPL57, MRPS6, MSC, MSL3, MSRB2, MSTO1, MT1E, MT1F, MT1G, MT1H, MT1X, MT2A, MTHFD1, MTSS1, MUC12, MUL1, MXD3, MXD4, MXI1, MXRA7, MYADM, MYB, MYH10, N4BP1, N4BP3, NABP1, NAF1, NAGA, NAMPT, NAPG, NBDY, NCAPD2, NCAPD3, NCKAP1L, NCKIPSD, NCOA3, NCS1, NDEL1, NDFIP1, NDRG1, NDUFA5, NDUFAF3, NDUFS8, NDUFV2, NEDD4L, NEK1, NEMP2, NETO2, NEU1, NFAT5, NFKBIB, NGDN, NHLRC3, NIBAN1, NINJ1, NMRAL1, NOD2, NOS3, NOTCH2, NPRL2, NQO1, NR3C1, NRM, NSMAF, NT5M, NUCKS1, NUDT16, NUDT18, NUDT22, NUP210, NUP43, OAS2, OAS3, OCEL1, OCIAD2, OSBPL3, OSER1, OSM, OTUD5, OTULIN, P2RY10, P2RY8, PAFAH1B3, PAK2, PANX2, PARP10, PARP14, PARP3, PARVG, PATL1, PBDC1, PBXIP1, PCIF1, PCK2, PCYOX1L, PDE6B, PDIA4, PDLIM1, PDLIM2, PECR, PERP, PEX2, PEX7, PFKFB3, PGGHG, PGM2L1, PHETA2, PHGDH, PHLDA1, PHLDA2, PHPT1, PHTF1, PICALM, PIDD1, PIGM, PIK3IP1, PIM1, PIMREG, PINK1, PJA1, PKIG, PLAC8, PLCB2, PLCH2, PLCXD1, PLEC, PLEKHB2, PLEKHG4, PLEKHM3, PLIN2, PLP2, PLXNA3, PLXNA4, PMAIP1, PMEPA1, PNMA1, PNMA2, POGLUT3, POLA2, POLH, POLM, POLR3GL, POP5, PPA2, PPCDC, PPM1A, PPP1R9B, PPP2R2D, PPP2R5C, PPP3CC, PPP4R1, PPP4R3A, PPP4R3B, PPP5C, PPP6R1, PPTC7, PRDM1, PRDM4, PRDM8, PREB, PRIM2, PRKCD, PRKD2, PRMT7, PRNP, PRPF19, PRPF40B, PRSS21, PRXL2C, PSEN1, PSMB8, PSMB9, PSMD1, PSME2, PSME4, PSPC1, PSRC1, PSTPIP2, PTGIS, PTK2B, PTPRN2, PTTG1IP, PUM1, RAB22A, RAB3GAP1, RAB8B, RAB9A, RAD54L, RALA, RALGAPB, RANBP9, RAP2B, RAPGEF2, RARA, RASGRF2, RBL2, RBM6, RBMS1, RBPJ, RCCD1, RDH10, RDX, RECQL4, REEP5, RELL2, REX1BD, REXO5, RFFL, RFLNB, RFTN1, RFX1, RFX2, RGCC, RGS1, RGS2, RHBDD2, RHPN1, RIC3, RINL, RIT1, RLF, RMND5A, RNASEL, RNF10, RNF149, RNF157, RNF168, RNF19B, RNF41, RNMT, RORA, RP9, RPGR, RPL39L, RPL7, RPS3A, RPS6KA1, RPS6KA2, RRAD, RRAGC, RRP12, RSPH3, RTCB, RUNX2, RUNX3, RWDD2B, RXRA, RYBP, S100A10, SACK1G, SAMHD1, SAPCD2, SARNP, SAT1, SCPEP1, SCRN2, SDCBP, SEC11A, SEC61A2, SECTM1, SEMA4C, SEPTIN1, SEPTIN11, SEPTIN7, SEPTIN8, SERAC1, SERINC1, SERPINB8, SERPINB9, SERTAD1, SFXN3, SH2D3C, SH3BP1, SH3GLB2, SHF, SHMT1, SIGIRR, SIK3, SIPA1, SIT1, SKIL, SLA2, SLAMF6, SLC12A8, SLC22A17, SLC25A11, SLC25A30, SLC25A35, SLC25A39, SLC25A45, SLC26A11, SLC2A4RG, SLC35D1, SLC35E4, SLC35F2, SLC35F3, SLC37A3, SLC38A1, SLC38A10, SLC39A11, SLC3A2, SLC41A2, SLC43A1, SLC43A3, SLC4A8, SLC5A3, SLC67A1, SLC6A6, SLC75A1, SLC7A11, SLC7A5, SLC9A8, SLC9A9, SLC9D1, SLF1, SLFN11, SMAD3, SMIM13, SMIM14, SMIM3, SMOX, SMPD3, SNAI3, SNCA, SNRPC, SNTB1, SNW1, SNX20, SNX9, SOCS3, SP140, SP4, SPAG1, SPAG9, SPEN, SPIDR, SPIRE1, SPN, SPNS3, SQLE, SQSTM1, SRGN, SSH1, SSH2, ST3GAL5, ST7, STK24, STMN3, STOM, STX11, STX16, STX1A, STX2, SUB1, SUCLG2, SUN1, SUSD3, SV2A, SYCP2, SYNJ2, SYNRG, SYTL1, TACC3, TAF9, TAGLN2, TAP2, TAX1BP1, TBC1D10C, TBC1D32, TBC1D5, TBL1X, TBL3, TCEA3, TCEAL1, TCEAL3, TCEAL8, TCF19, TCIRG1, TDRD9, TEDC2, TENT4B, TENT5C, TESC, TET3, TGFBR3, TGIF1, TGIF2, TIAM2, TIMELESS, TIPARP, TIPE2, TLE3, TLE4, TM6SF1, TM7SF2, TMBIM1, TMC6, TMC8, TMEM106B, TMEM120A, TMEM141, TMEM154, TMEM175, TMEM178B, TMEM185A, TMEM204, TMEM234, TMEM245, TMEM43, TMEM87A, TMIGD2, TMOD1, TNF, TNFAIP3, TNFRSF11A, TNFRSF12A, TNFSF11, TNIP1, TNIP2, TOP2A, TP53, TPCN1, TPP2, TPRG1, TPRG1L, TRAF1, TRAF3, TRAT1, TRDMT1, TREML2, TRERF1, TRIB1, TRPM2, TRPT1, TSC22D3, TSPAN18, TSPAN2, TTC39B, TTC39C, TTC7A, TUBA1A, TUBA4A, TUBB2A, TXN, TXNRD1, UBA7, UBE2Z, UBE4B, UBQLN2, ULK1, UNC93B1, UPP1, UQCC2, USP12, USP3, USP34, UTRN, UXS1, VIM, VOPP1, VPS35L, VSIG10, VWCE, WAC, WAS, WASF2, WDR33, WDR48, WHAMM, WHRN, WIPI2, WNK1, XBP1, YAF2, YARS1, YBX3, YPEL2, YPEL5, ZBTB16, ZBTB32, ZBTB43, ZBTB6, ZBTB7B, ZC3H12D, ZC4H2, ZCCHC14, ZDHHC12, ZEB1, ZFAND2A, ZFAND5, ZNF101, ZNF107, ZNF282, ZNF43, ZNF506, ZNF514, ZNF519, ZNF620, ZNF721, ZNF726, ZNF85, ZSWIM9, ZWINT
Column: Table_6.xlsx-CD4_41BB_basal_DEG_SeniorvsAdul-GeneID
Caption: FDR<0.05 and a |log2FC|>1 (31 for CD4+ and 12 for CD8+ CAR-T cells) ( **Table S6**)  List of differentially expressed genes in RNA-seq analysis  Click here for additional data file

Genes (1093): AAK1, ABCC1, ABCG1, ABHD11, ABI3, ABLIM1, ACAD9, ACBD3, ACE, ACSL1, ACSL6, ACSS2, ACTB, ACTG1, ADA2, ADAM15, ADAT1, ADCY1, ADGRE1, ADGRE5, AFTPH, AGAP2, AGFG1, AGFG2, AGO2, AGTRAP, AHI1, AHNAK, AHR, AKIRIN2, AKNA, AKT1, ALAD, ALDH1B1, ALG12, AMMECR1L, ANKH, ANKLE2, ANKRD10, ANKRD11, ANKRD17, ANKRD36B, ANKRD39, ANKRD9, ANO9, ANXA1, ANXA6, AP1B1, AP1G2, APBB1, APEH, APPL2, ARG2, ARHGAP25, ARHGAP31, ARHGAP4, ARHGEF11, ARHGEF18, ARHGEF39, ARHGEF7, ARHGEF9, ARID2, ARIH1, ARL2, ARL8B, ARPC1B, ARRB1, ARRDC2, ARSA, ASB8, ASF1B, ASRGL1, ASXL2, ATF3, ATF4, ATF5, ATG14, ATG16L2, ATG2B, ATP1B1, ATP2A3, ATP2B1, ATP5IF1, ATP6V0E2, ATP8B2, ATXN1, ATXN1L, ATXN3, ATXN7L3B, AURKAIP1, AZIN2, B3GNT9, B4GALNT1, BABAM2, BACH2, BATF3, BAX, BCL2L11, BCL6, BCL7C, BCOR, BDP1, BEX5, BICDL1, BIN2, BIRC2, BIVM, BMF, BMP2K, BMPR2, BPTF, BRAF, BRD1, BRI3, BRICD5, BSPRY, BST2, BTAF1, BTG1, C11orf21, C1GALT1C1, C21orf58, C2CD2L, C2orf76, C5orf24, C6orf62, C8orf82, C8orf88, C9orf40, CABLES1, CABLES2, CACUL1, CALR, CAMK4, CAMSAP1, CAPN1, CARMIL2, CASP6, CASP8, CAST, CBL, CBLB, CBLL1, CCDC174, CCDC28A, CCDC34, CCDC74A, CCDC85B, CCDC85C, CCL1, CCND3, CCNE1, CCR7, CCSER2, CD109, CD40LG, CD44, CD58, CD59, CD79B, CD83, CD8B, CD9, CDC42, CDK13, CDK2AP2, CDKN1B, CDKN2D, CEND1, CENPB, CENPX, CEP131, CEP350, CEP41, CEP72, CEP78, CEP83, CFLAR, CHAF1A, CHAF1B, CHCHD1, CHCHD10, CHD1, CHD2, CHEK2, CHIC2, CHKA, CHMP4B, CHRAC1, CHRNA6, CHST7, CHTF18, CIDEB, CISD3, CLCN3, CLIC5, CLK4, CLSTN1, CLSTN3, CLU, CMC1, CMTM3, CNDP2, CNIH2, CNN2, CNOT2, CNP, CNTRL, COA6, COA8, COG3, COPS3, COPS6, CORO1A, CORO1B, COTL1, COX17, COX5A, CREBBP, CRELD2, CRIP2, CROT, CRY1, CSF1, CSF2, CSGALNACT2, CSK, CSKMT, CSNK1A1, CSNK1G1, CSRNP1, CSTF2T, CTBS, CTNNBIP1, CTSK, CUL3, CX3CR1, CXCR4, CYB561D2, CYBA, CYBC1, CYFIP2, DAAM1, DAPK1, DBNL, DCAF8, DCPS, DCTN6, DCXR, DDI2, DDX39B, DENND1C, DENND4A, DGAT2, DGKA, DHRS11, DHRS4, DHRS4L2, DLG3, DMRT2, DNAJA2, DNAJC7, DNMT1, DOC2B, DOCK2, DPF3, DPH5, DR1, DRAP1, DST, DTX3, DUSP10, DUSP18, DUSP4, DUSP7, DUSP8, DYNLL1, DYNLT3, E2F1, EAPP, ECHDC2, EEIG1, EEIG2, EGR2, EHBP1L1, EIF1, EIF1B, EIF2A, EIF3A, EIF5, ELF1, ELF2, ELK1, ELK3, ELOVL6, EMC9, EMILIN2, EML4, EMP1, ENG, EOMES, EP300, EPAS1, EPB41, EPC1, EPC2, ERCC6, ESYT2, ETF1, ETS2, ETV7, EVL, EXOC7, EZR, FAAP100, FAF1, FAH, FAHD2B, FAM107B, FAM111B, FAM120AOS, FAM131A, FAM241B, FAM3C, FAM89A, FANCL, FAR2, FARSA, FBXL20, FBXO22, FBXO34, FBXO6, FDXR, FEM1B, FICD, FKBP11, FLOT2, FLVCR2, FNBP1, FNDC3B, FNIP1, FOCAD, FOXP1, FOXP3, FSCN1, FTL, FTO, FXYD2, FYCO1, FYN, FYRD1, G6PD, GABARAPL1, GAD1, GADD45B, GALK1, GATA3, GBP2, GCA, GCAT, GDE1, GFI1, GFUS, GGACT, GGCT, GIMAP4, GINS2, GIT1, GJB2, GLB1L3, GLIPR2, GLUL, GMDS, GMPPA, GMPPB, GNG2, GNPAT, GNPDA1, GOLGB1, GPAA1, GPATCH2L, GPATCH8, GPHN, GPN3, GPR137B, GPR157, GPS1, GRAMD2B, GRK5, GRK6, GSDMD, GSPT1, GSS, GSTM4, GTF2H1, GTF2I, GUK1, GZMH, H1-0, HACL1, HBA1, HBA2, HBB, HBP1, HBS1L, HCLS1, HDDC3, HEMK1, HEXD, HGSNAT, HIKESHI, HIPK2, HIVEP1, HLF, HOPX, HOXB4, HPDL, HPSE, HRH1, HSPA8, HYOU1, IBA57, ICOS, IDH2, IDS, IFI27, IFI27L2, IFI35, IFI44, IFITM2, IFNGR2, IFRD1, IFT20, IGFBP4, IGFLR1, IGSF8, IKZF5, IL3, IL32, IMPA2, INF2, ING3, INSL3, INTS12, IQGAP1, IRAG2, IRF2BP2, IRS2, ISCA1, ISOC2, IST1, ITCH, ITGA3, ITGA6, ITGAE, ITGB2, ITGB3BP, ITGB7, JAK1, JAKMIP1, JAZF1, JMY, JOSD1, KANK1, KAT6A, KCMF1, KCNA3, KCNQ1, KCTD21, KDM3A, KDM5A, KDM6B, KDSR, KHDC4, KIAA0513, KIF20B, KIF3B, KIF9, KIFC1, KLF10, KLF2, KLF7, KLF8, KLHL18, KLHL21, KLHL23, KLHL24, KLHL42, KLHL6, KMT2A, KMT2B, KMT2C, KMT2E, KPNA1, KPTN, KSR1, LACTB, LAGE3, LAIR2, LARP1B, LAYN, LCAT, LCP2, LDHB, LDLRAD4, LDOC1, LGALS8, LIF, LIMD2, LIPC, LLGL2, LMF2, LMNA, LPCAT4, LPXN, LRBA, LRFN3, LRIG1, LRRC20, LRRC37B, LRRC45, LRRC8C, LRRC8D, LRRCC1, LRRFIP1, LRRFIP2, LSG1, LTA, LTB, LTB4R, LTO1, LY6E, LYSMD2, LYST, LZTS1, LZTS3, MACIR, MACO1, MAD2L2, MAL, MAMDC4, MAN2B2, MAP1LC3B, MAP1LC3B2, MAP2K2, MAP3K12, MAP3K13, MAP3K2, MAP4, MAP4K1, MAP4K4, MAP4K5, MAPK6, MAPK8, MAPKAPK3, MAPRE2, MARF1, MAT2A, MATCAP1, MATN4, MCAT, MCM2, MCM3, MCM4, MCM5, MED11, MED13L, MED25, MFHAS1, MFSD11, MIER1, MLEC, MLF1, MOK, MORC2, MORN2, MOV10, MPND, MPP7, MPV17L2, MPZL3, MRPL12, MRPL28, MRPL45, MRPL52, MRPL57, MSRB2, MSTO1, MT1E, MT1F, MT1G, MT1H, MT2A, MTHFD1, MTSS1, MTURN, MUS81, MXI1, MYADM, MYB, MYH10, MYH6, MYH7, MYO1G, MZB1, N4BP1, N4BP3, NAA38, NAGA, NAMPT, NAP1L1, NAPG, NAPRT, NAXE, NBDY, NCALD, NCAPD3, NCKAP1L, NCKIPSD, NCS1, NDEL1, NDFIP1, NDFIP2, NDUFA2, NDUFA3, NDUFAF3, NDUFB6, NDUFS6, NDUFS8, NDUFV2, NEK1, NEU1, NFAT5, NGDN, NIBAN1, NICOL1, NINJ1, NIPBL, NLRP2, NMRAL1, NOD2, NPEPPS, NPRL2, NR2C1, NR3C1, NRIP3, NSD3, NSMAF, NTHL1, NTNG2, NUDT16, NUP210, OAS1, OAS3, OCEL1, ODAPH, OFD1, OGG1, OSBPL8, OSER1, OSM, OTUD4, OTULIN, OTULINL, P2RY10, P4HA1, PABPC1L, PAK2, PARD6A, PARP10, PARVG, PATL1, PBDC1, PCNX1, PCYT2, PDCD4, PDE4D, PDIA4, PDLIM1, PDLIM2, PECR, PERP, PFDN6, PFKFB3, PGM2L1, PHETA2, PHGDH, PHPT1, PHTF1, PI16, PI4KA, PICALM, PIDD1, PIK3IP1, PIM1, PIMREG, PINK1, PIR, PLAU, PLCB2, PLCG1, PLCXD1, PLEC, PLEKHA1, PLEKHB2, PLEKHG4, PLEKHM3, PLIN2, PLOD1, PLXNA1, PMAIP1, PMEPA1, PNISR, PNMA1, PNRC1, POGLUT3, POLA1, POLA2, POLD1, POLR3GL, POLR3K, POP5, PPIE, PPP1R9B, PPP2R2D, PPP2R5C, PPP3CA, PPP4R3A, PPP5C, PRDM2, PREB, PREX1, PRIM2, PRKCI, PRKD2, PRNP, PRPF19, PRPF38B, PRPF40A, PRPF40B, PRR29, PRRC2C, PRSS21, PRXL2C, PSEN1, PSMB8, PSMB9, PSMC3, PSME2, PSME4, PSPC1, PTDSS1, PTGIS, PTK2B, PTPN1, PTPN18, PTPRN2, PTTG1IP, PUM1, PVR, PWWP3A, PYCARD, PYCR2, QTGAL, RAB22A, RAB2A, RAB3GAP1, RAB9A, RAD54L, RAD9A, RALA, RALGAPB, RANBP9, RAP2B, RAPGEF2, RASGRF2, RBL2, RBM25, RBM39, RBM7, RBMS1, RBPJ, RCAN3, RCCD1, RDX, RECQL4, RELL2, REST, REX1BD, RFLNB, RFTN1, RFX1, RFX2, RFX3, RGCC, RGS1, RGS16, RGS2, RHBDD2, RHPN1, RIC3, RIN3, RIOK3, RIT1, RLF, RMI1, RMND5A, RNASEH2C, RNF10, RNF115, RNF149, RNF157, RNF168, RNF32, RNMT, RO60, RORA, RPGR, RPL39L, RPL7, RPS3A, RPS6KA1, RRAD, RRAGC, RSL1D1, RSPH3, RSRC2, RTCB, RUNDC1, RUNX3, RXRA, RYBP, S1PR1, S1PR2, SACK1G, SAMHD1, SAMSN1, SAPCD2, SARAF, SAT1, SDCBP, SDF2L1, SEC11A, SEC23B, SEC61A2, SECISBP2L, SEPTIN1, SEPTIN11, SEPTIN7, SEPTIN9, SERAC1, SERINC1, SETD2, SFXN4, SGK1, SH2D1A, SH2D3C, SH3BGRL3, SH3BP1, SH3BP2, SH3GLB2, SHF, SHISA5, SHKBP1, SHMT1, SIGIRR, SIPA1, SIT1, SKIL, SLA2, SLAMF6, SLC15A4, SLC17A5, SLC22A17, SLC25A10, SLC25A11, SLC25A22, SLC25A26, SLC25A35, SLC25A39, SLC25A4, SLC26A11, SLC26A4, SLC27A3, SLC2A4RG, SLC35C1, SLC35D1, SLC35E3, SLC35F2, SLC35F3, SLC37A3, SLC38A1, SLC38A10, SLC38A12, SLC41A2, SLC4A8, SLC5A3, SLC6A6, SLC8B1, SLC9A8, SLC9A9, SLX9, SMARCC1, SMCO4, SMIM3, SMKR1, SNAI3, SNCA, SND1, SNF8, SNW1, SNX20, SNX29, SNX9, SOCS3, SORBS3, SORT1, SOS2, SOX4, SP140, SPAG1, SPAG9, SPIDR, SPIRE1, SPN, SPNS3, SPOP, SPPL3, SQLE, SQSTM1, SREK1, SRGAP2, SRGN, SRSF11, SSH2, ST6GALNAC4, ST7, STAM, STAP2, STK24, STOM, STX11, STX1A, STXBP1, SUN1, SUN2, SUSD3, SV2A, SYF2, SYNRG, SYTL1, TAF1D, TAGLN2, TAP2, TAX1BP1, TBC1D10C, TBC1D23, TBC1D24, TBC1D31, TBC1D5, TBCA, TBL1X, TBL3, TCEAL3, TCIRG1, TCP11L2, TDRD9, TEDC2, TENT4B, TESC, TET3, TEX30, TFPT, TGFBR1, TGFBR3, TGFBR3L, TGIF1, TGIF2, THAP2, THY1, TIMELESS, TIMM8B, TIPE2, TLE3, TM7SF2, TMBIM1, TMC6, TMC8, TMEM120A, TMEM141, TMEM154, TMEM164, TMEM175, TMEM185A, TMEM204, TMEM245, TMEM43, TMEM64, TMEM67, TMEM87A, TMX4, TNF, TNFAIP3, TNFAIP8, TNFRSF11A, TNFRSF12A, TNIP1, TNKS, TNRC6B, TP53, TPM4, TPRG1L, TPST2, TRA2A, TRAF1, TRAM2, TRAPPC9, TRERF1, TRIB1, TRMT112, TRMT2A, TRPM2, TRPT1, TRPV2, TSC22D3, TSPAN18, TSPAN2, TTC39C, TTLL12, TTN, TTYH2, TUBA1A, TUBA4A, TUBB2A, TUBG1, UBA7, UBALD1, UBE2O, UBE2S, UBE2Z, UBE4B, UBXN11, UBXN6, UIMC1, ULK1, UNC13D, UPP1, UQCC2, USP12, USP3, USP34, UXS1, VAMP5, VIM, VOPP1, VSIG10, VSIR, VTI1A, WAC, WAS, WDHD1, WDR33, WDR48, WHAMM, WHR1, WHRN, WIPI2, XBP1, YAF2, YARS1, YLPM1, YPEL2, YPEL5, YY1, ZAP70, ZBTB21, ZBTB43, ZBTB7B, ZC3H12D, ZCCHC14, ZDHHC12, ZEB1, ZFAND5, ZFHX3, ZFP36L2, ZFR, ZNF101, ZNF24, ZNF326, ZNF331, ZNF672, ZNF749, ZNRF2
Column: Table_6.xlsx-CD4_41BB_basal_DEG_AMLvsAdult_S-GeneID
Caption: FDR<0.05 and a |log2FC|>1 (31 for CD4+ and 12 for CD8+ CAR-T cells) ( **Table S6**)  List of differentially expressed genes in RNA-seq analysis  Click here for additional data file

Paper: PMC10546312 (part 1 of 2)
